Paper: PMC4263209
Source: Rummagene, which extracts columns of genes from supplementary tables. Genes are given as human symbols even where the study used another organism, and not in the table's order.

Column: v1.xml-Table_1-Gene
Genes (5): BRAF, EGFR, ERBB2, RET, ROS1
